Paper: PMC5595169
Source: Rummagene, which extracts columns of genes from supplementary tables. Genes are given as human symbols even where the study used another organism, and not in the table's order.

Column: bmb-50-401.nxml--Gene_name
Caption: arrangement and substrate specificity but share a common structural feature - the TRX-like domain (**Table 1**)  Members of the human PDI gene familyPDIA1PDIA2PDIA3PDIA4PDIA5PDIA6PDILTERP27ERP29ERP44TMX1TMX2TMX3TMX4TXNDC5TXNDC12AGR2AGR3DNAJC10CASQ1CASQ2
Genes (21): TXNDC12, TMX1, PDILT, PDIA5, AGR2, PDIA2, PDIA4, ERP27, CASQ2, TMX4, DNAJC10, PDIA6, TMX2, AGR3, TXNDC5, P4HB, PDIA3, TMX3, ERP29, ERP44, CASQ1
